Paper: PMC7758733
Gene lists read by software from the paper's tables and supplementary files (Rummagene). Names were converted to human gene symbols, whatever the organism studied; row order is not kept.

Column: fphar-11-534171.nxml--Name
Caption: the expressions of Akt, MAPK and their downstream proteins were downregulated after quercetin treatment (**Table 1**)  List of differentially expressed proteins in quercetin-treated MV4-11 cellsMAPKAPK3AKT1RAC1MAPK3MAP2K1PLA2G4AMAPKAPK2HSPB1
Genes (8): AKT1, HSPB1, MAP2K1, MAPK3, MAPKAPK2, MAPKAPK3, PLA2G4A, RAC1
